Paper: PMC12570849
Source: Rummagene, which extracts columns of genes from supplementary tables. Genes are given as human symbols even where the study used another organism, and not in the table's order.

Column: 12943_2025_2493_MOESM1_ESM.pdf-4-Protein_Symbol
Genes (49): PRAF2, PSMA2, PTGES2, PTTG1IP, RAB4A, RABAC1, RDH14, REEP5, REEP6, RER1, RETREG3, RNF24, RTN2, RTN3, RTN4, SCAMP1, SCAMP4, SCCPDH, SCD5, SEC22A, SFT2D3, SLC12A9, SLC16A1, SLC19A1, SLC25A17, SLC27A1, SLC27A4, SLC2A6, SLC35A4, SLC35F6, SLC44A1, SLC4A2, SLC5A6, SNX13, STAM2, STEAP3, SUN2, TECR, THEM6, TMEM128, TMEM208, TMEM33, TMEM41A, TMEM59, TNFRSF10B, TNFRSF21, TVP23B, VKORC1, ZDHHC12
